Source: Rummagene, which extracts columns of genes from supplementary tables. Genes are given as human symbols even where the study used another organism, and not in the table's order.

Genes (30): FGF2, GAPDH, IL6, BCL2L1, HRAS, EGFR, SRC, CASP3, TP53, ITGB3, ITGB1, PTPRC, MAPK14, ICAM1, VEGFA, MAPK1, PTGS2, IL2, TNF, MAPK8, PTK2, MMP9, NRAS, PTPN11, JUN, STAT3, ERBB2, IL1B, EGF, HSP90AA1
Column: medi-103-e40964-s002.docx-5-name

Paper: PMC11651499
